Paper: PMC11812262
Source: Rummagene, which extracts columns of genes from supplementary tables. Genes are given as human symbols even where the study used another organism, and not in the table's order.

Column: 12864_2025_Article_11294.nxml-Table_2-Unnamed_0
Genes (25): CYP24A1, AQP7, SLC8A1, CA4, CLDN14, SLC34A1, TRPV6, CALB1, AQP11, SLC34A2, SLC41A2, ATP2B4, SLC41A3, SLC20A2, CLDN16, CALCRL, CA2, STC1, SLC2A13, CLDN10, TRPM7, TJP1, SLC20A1, SLC4A1, FGFR1

Column: 12864_2025_11294_MOESM1_ESM.xlsx-Target_genes_expression-Unnamed_1
Genes (49): CYP24A1, SLC4A1, FGFR1, CYP27A1, ATP2B1, TRPV2, CLDN10, SLC20A2, CLDN2, CA9, AQP7, MIOX, SLC34A2, CA2, CLDN16, CLDN12, CALCRL, OCLN, PKD2, TRPC1, CALCR, MAP2K6, TJP2, CLDN14, TRPM7, CLDN1, SLC20A1, TJP3, TJP1, VDR, ATP2B4, SGK1, ATP2B2, CALM1, SLC41A2, STC1, GC, JAM2, AQP11, CALB1, KL, SLC2A13, SLC5A11, SLC34A1, SLC41A3, TRPV6, SLC8A1, CYP2R1, CA4
